Paper: PMC12478272 (part 2 of 5)
Source: Rummagene, which extracts columns of genes from supplementary tables. Genes are given as human symbols even where the study used another organism, and not in the table's order.

Column: mmc1.xlsx-Table_S7-Unnamed_2
Genes (2103): AACS AAK1 AAMDC AARS1 AARS2 ABAT ABCA5 ABCA8 ABCB8 ABCB9 ABCC1 ABCC8 ABCD3 ABCF3 ABCG2 ABHD10 ABHD11 ABHD12 ABHD14B ABHD16A ABHD6 ABL1 ABLIM1 ABRACL ACAA1 ACAA2 ACAD8 ACAD9 ACADM ACADS ACADSB ACADVL ACAN ACAP2 ACAT2 ACE ACO1 ACOT1 ACOT11 ACOT13 ACOT2 ACOT4 ACOT7 ACOT8 ACOX2 ACOX3 ACP1 ACP6 ACSF3 ACSL1 ACSL6 ACSS1 ACSS3 ACTN1 ACTN2 ACTR1A ACTR1B ACTR3B ACY3 ACYP1 ADA ADAM10 ADAM15 ADAM23 ADAR ADCK1 ADCY1 ADCY3 ADCY9 ADD1 ADD2 ADD3 ADH5 ADHFE1 ADI1 ADIRF ADK ADO ADPGK ADPRHL1 ADRA1A ADSL ADSS1 ADSS2 AFAP1 AFAP1L2 AFDN AGFG2 AGL AGMAT AGPAT3 AGPAT4 AGRN AGT AHNAK2 AHSA1 AHSG AIF1L AIFM3 AK3 AK4 AK5 AKAP1 AKAP10 AKAP12 AKAP19 AKAP8 AKR1A1 AKR1C1 AKR1C3 AKR7A2 AKR7A3 AKT3 ALAD ALCAM ALDH16A1 ALDH18A1 ALDH1A3 ALDH1B1 ALDH1L1 ALDH2 ALDH3A2 ALDH4A1 ALDH5A1 ALDH6A1 ALDH7A1 ALDH9A1 ALG1 ALG11 ALG2 ALG5 ALKBH4 ALKBH7 ALPL AMACR AMPD2 AMPD3 AMPH AMZ2 ANGEL1 ANKMY2 ANKRD16 ANKRD29 ANO5 ANO6 ANXA11 ANXA2 ANXA3 ANXA5 ANXA6 AP2A2 AP3D1 AP5M1 APBA1 APIP APMAP APOL2 APPL1 APPL2 APRT ARB2A ARF4 ARHGAP1 ARHGAP12 ARHGAP21 ARHGAP25 ARHGAP39 ARHGAP44 ARHGDIB ARHGEF10 ARHGEF25 ARHGEF37 ARL3 ARL6 ARMC10 ARNT2 ARRB2 ARSA ARSB ART3 ARVCF AS3MT ASAH1 ASAP2 ASAP3 ASL ASNS ASPA ASPH ASPHD1 ASRGL1 ASS1 ATAD1 ATE1 ATG2B ATG4B ATG7 ATIC ATL3 ATOX1 ATP13A1 ATP13A2 ATP1B3 ATP23 ATP2B4 ATP5PO ATP8A1 ATPAF2 ATXN3 AUH AVEN AVL9 B3GAT3 B3GLCT BAALC BAG5 BAIAP2 BAIAP3 BBOX1 BBS9 BCAN BCAT1 BCKDHA BCL2L13 BCR BCS1L BDH1 BDH2 BEGAIN BHMT BICD2 BID BIN1 BKGD BLOC1S2 BLTP3A BLVRA BLVRB BMERB1 BNIP1 BNIP3 BOLA1 BORCS5 BORCS7 BPHL BPNT1 BTD BTN2A1 BTN3A3 C11orf96 C15orf40 C19orf12 C19orf53 C1QBP C1R C1S C2CD2 C2CD2L C2orf69 C2orf72 C2orf76 C3orf18 CA2 CA4 CA8 CAB39L CACNA2D1 CACNA2D2 CACNA2D3 CACNB3 CADM1 CADPS CADPS2 CALB2 CALCOCO1 CALU CAMK1G CAMK2D CAMK4 CAMKK1 CAMKK2 CAMLG CAND1 CAND2 CANX CAP2 CAPG CAPN2 CAPN5 CAPN7 CARHSP1 CARM1 CARMIL1 CARS1 CARS2 CASP9 CAST CAT CBR1 CBR3 CBR4 CCDC127 CCDC32 CCDC50 CCDC85A CCDC88A CCDC9 CCDC90B CCDC91 CCDC92 CCDC93 CCS CCSAP CCZ1B CD109 CD14 CD151 CD200 CD274 CD2AP CD38 CD46 CD55 CD82 CDA CDC16 CDC37L1 CDC42BPA CDC42BPB CDH13 CDH6 CDK18 CDS1 CDS2 CEND1 CENPV CEP170B CEP41 CERS1 CERS4 CES1 CFAP410 CFDP1 CFHR1 CFL1 CFL2 CHCHD2 CHCHD6 CHGB CHID1 CHKB CHL1 CHMP1A CHMP3 CHMP4A CHMP7 CHN2 CHORDC1 CIAPIN1 CISD1 CISD2 CKAP5 CKB CLASP1 CLASP2 CLCC1 CLGN CLIC1 CLIP2 CLYBL CMBL CMC2 CMPK1 CNDP1 CNDP2 CNN2 CNN3 CNNM1 CNNM2 CNOT12 CNPY2 CNPY4 CNRIP1 CNTN2 CNTN3 CNTN5 CNTNAP2 CNTNAP4 COA1 COA4 COA7 COG7 COL18A1 COLGALT2 COMT COMTD1 COPS7B COQ10A COQ3 COQ5 COQ6 COQ7 COQ9 CORO1C CORO2A CORO7 COX11 COX15 COX20 COX7A1 COX7A2L CPE CPLX1 CPM CPNE1 CPNE2 CPNE3 CPNE4 CPNE7 CPNE8 CPOX CPS1 CPT1A CPT1C CPT2 CPVL CRABP1 CRACDL CRAT CRELD2 CRIP1 CRK CRLF3 CRMP1 CRPPA CRTAC1 CRYAB CRYL1 CRYM CRYZ CRYZL1 CSDC2 CSE1L CSPG4 CST3 CSTB CTBS CTNNAL1 CTNND1 CTNND2 CTPS1 CTSB CTSH CTSZ CTTNBP2NL CUL9 CUTA CWC27 CWF19L1 CXADR CYB561 CYB5A CYB5R1 CYB5R3 CYBC1 CYBRD1 CYGB CYP46A1 CYP4F11 CYP4X1 CYP7B1 CYSTM1 CZIB D2HGDH DAAM1 DAGLB DARS2 DBNL DBR1 DBT DCAF6 DCAKD DCC DCK DCPH1 DCPS DCUN1D1 DCUN1D2 DCXR DDAH1 DDAH2 DDHD1 DDHD2 DDI2 DDT DDX18 DDX42 DDX5 DECR1 DECR2 DENND1A DENND4C DENND5B DEPDC5 DEPTOR DGKA DGKB DGKE DGKG DGKQ DGLUCY DHODH DHRS1 DHRS4 DHRS7 DHRS7B DHX36 DIAPH1 DIP2A DIP2B DIS3L2 DISP2 DKK3 DLD DLG1 DLGAP2 DLST DMWD DMXL1 DNAAF10 DNAAF9 DNAJA4 DNAJB1 DNAJB4 DNAJC10 DNAJC11 DNAJC13 DNAJC30 DNAJC8 DNAL1 DNM1 DNM3 DNPH1 DOC2A DOCK5 DOCK7 DOCK9 DPAGT1 DPCD DPH1 DPP10 DPP3 DPY19L1 DPYSL3 DPYSL4 DPYSL5 DTNA DTNB DTYMK DUS2 DUSP19 DUSP23 DUSP3 DUT DYNC1LI1 EARS2 ECH1 ECHDC1 ECHS1 ECI1 ECI2 EEF1AKMT1 EEFSEC EFEMP1 EFHD1 EFHD2 EFNA3 EFNB3 EFR3A EGFR EHD1 EHD3 EHD4 EI24 EIF2A EIF2AK4 EIF2B5 ELAPOR1 ELMOD1 ELP1 ELP2 ELP3 EMB EMC1 EMILIN2 EML1 EML2 EML4 EML6 ENDOD1 ENDOG ENO1 ENOPH1 ENPP4 ENPP6 ENTPD3 EOGT EPB41 EPB41L2 EPB41L3 EPDR1 EPHB2 EPHX1 EPHX2 EPM2A EPN2 EPRS1 EPS8L2 ERAP1 ERAP2 ERC1 ERC2 ERGIC1 ERICH3 ERICH5 ERLIN1 ESD ESYT2 ETFA ETFB ETFDH ETFRF1 ETHE1 ETNPPL EVI5L EXOC6 EXOC6B EXOG F13A1 FAAH FABP1 FABP3 FABP6 FAF1 FAH FAHD1 FAHD2B FAIM FAIM2 FAM107B FAM114A2 FAM120B FAM131B FAM151B FAM162B FAM171A1 FAM171A2 FAM177A1 FAM185A FAM221A FAM47E-STBD1 FAM81A FAM91A1 FARP1 FARP2 FARS2 FARSB FASTKD4 FASTKD5 FBLN7 FBP1 FBXL18 FBXO2 FBXO3 FBXO6 FDPS FDX2 FDXR FECH FER FGD4 FGF1 FGGY FHIP2B FKBP1A FKBP5 FLCN FLNB FLNC FLOT2 FMN2 FMNL2 FN3K FN3KRP FNBP1 FNDC3A FOLH1 FOXRED1 FPGT FRRS1L FSCN1 FSD1 FSD1L FTO FTSJ3 FUCA2 FUT8 FXN GAA GABRB1 GAD2 GAK GALC GALK1 GALK2 GALM GALNS GALT GAMT GANAB GAP43 GART GAS7 GATD1 GBA2 GC GCA GCAT GCC2 GCDH GCFC2 GCLM GCSH GDA GDAP1 GDE1 GDI2 GDPD1 GDPGP1 GFER GFM1 GFM2 GFPT1 GFRA1 GFUS GGA3 GGCT GGH GGT5 GIMAP4 GIPC1 GIT2 GLB1 GLG1 GLIPR2 GLO1 GLOD4 GLRX GLRX3 GLRX5 GLS GLS2 GLTP GMFB GMPPB GMPR GMPR2 GMPS GNA11 GNA12 GNA13 GNAQ GNAZ GNB1L GNG12 GNG4 GNG7 GNG8 GNL3 GNPAT GNPDA1 GOLGA3 GOPC GOSR2 GOT2 GPC5 GPCPD1 GPD1L GPNMB GPR180 GPR37 GPR37L1 GPRIN3 GPSM1 GPT GPX1 GPX4 GRAMD2B GRHPR GRID1 GRK5 GRWD1 GSDME GSN GSPT1 GSR GSS GSTM1 GSTM2 GSTM3 GSTM4 GSTM5 GSTO1 GSTP1 GSTT2B GSTZ1 GTPBP10 GUF1 GUK1 GYG1 GYS1 H1-10 H1-2 H1-3 H6PD HAAO HACD2 HACE1 HACL1 HACL2 HADH HAGH HARS1 HARS2 HBG1 HBG2 HBS1L HCLS1 HDDC2 HDDC3 HDGF HDHD2 HDHD3 HDHD5 HEBP1 HEBP2 HECTD4 HEMK2 HERC1 HEXA HEXB HGH1 HHATL HIBADH HIBCH HID1 HIGD1A HINT1 HINT2 HINT3 HIP1R HK1 HLA-A HLA-B HLA-DRB1 HLA-E HLCS HMBS HMGCL HMGCLL1 HMGN1 HNMT HOMER2 HOOK1 HOPX HPCA HPCAL4 HRAS HRG HS1BP3 HSD17B11 HSD17B12 HSD17B4 HSD17B7 HSDL2 HSP90B1 HSPA12A HSPA13 HSPA1B HSPA1L HSPA4 HSPA4L HSPG2 HTATIP2 HTR1A HTT HYI IAH1 IARS2 IBA57 ICA1 ICA1L ICAM1 IDH1 IDH2 IDH3A IDNK IDUA IFI30 IFIT2 IFIT5 IFT27 IGF2R IGFBP2 IGFBP7 IGLON5 IGSF21 IL16 ILDR2 IMMT IMPA1 INA INPP4A INPP4B INPP5A INPP5E IPO5 IQCB1 IQGAP1 IQSEC1 IRAG1 ISCU ISLR ISLR2 ISOC1 ISOC2 IST1 ISYNA1 ITGA1 ITGA2 ITGA6 ITGAM ITGB2 ITGB5 ITM2C ITPA ITPK1 ITPR1 IVD JAKMIP1 JAKMIP3 JAM2 JMJD7 JUP KALRN KANK2 KANK3 KARS1 KATNAL1 KBTBD11 KBTBD3 KCNJ9 KCNN3 KCNQ2 KCTD10 KCTD21 KCTD8 KDSR KHDRBS2 KHK KIAA0513 KIAA1549 KIF21B KIF3A KIFBP KLHDC9 KYAT1 KYAT3 L2HGDH L3HYPDH LACTB LAMA1 LAMC1 LANCL1 LANCL2 LARS1 LARS2 LBP LCLAT1 LCMT1 LDAH LDHA LEMD2 LETMD1 LGALS1 LGALS3 LGALS8 LIAS LIG3 LIME1 LIMK1 LIMS1 LIN7A LIN7B LIPT2 LLGL1 LLGL2 LMAN1 LMAN2L LMBRD1 LMBRD2 LMCD1 LMNB1 LMTK1 LNPEP LNPK LONP1 LONRF2 LPCAT1 LPCAT2 LPIN1 LRBA LRIG1 LRP1B LRP4 LRPAP1 LRPPRC LRRC20 LRRC40 LRRC47 LRRC57 LRRC8A LRRC8C LRRFIP1 LSM1 LSM6 LSP1 LSS LUZP1 LXN LYN LYPLA2 LYPLAL1 LYRM2 LYRM4 LYRM9 LYSMD1 LYSMD2 LYZ LZIC LZTFL1 M6PR MACF1 MACROD2 MACROH2A2 MADD MAN2B1 MAN2B2 MAN2C1 MANF MAP1LC3A MAP1S MAP2K1 MAP2K2 MAP2K5 MAP2K7 MAP6 MAPK10 MAPK3 MAPRE1 MAPRE3 MB21D2 MBLAC1 MBLAC2 MBOAT7 MCC MCCC1 MCEE MCF2L MCTP1 MCUR1 MDP1 ME1 ME2 ME3 MECR MEGF9 MELTF MERTK MESD METTL13 METTL26 METTL3 MFF MFSD11 MFSD6 MGARP MGLL MGMT MGST1 MGST2 MGST3 MIA2 MIA3 MICAL1 MICAL3 MICU3 MIF MIMS1 MIMS2 MINDY1 MIPEP MISO1 MIX23 MKRN1 MKRN2 MLC1 MLEC MLF1 MLIP MLYCD MMAA MMAB MMS19 MMUT MNDA MOBP MOCS1 MOCS2 MOGS MON1B MOXD1 MPI MPP3 MPP7 MPRIP MPST MPZ MRAS MRE11 MRGPRF MRI1 MRM3 MRPL1 MRPL10 MRPL54 MRPS27 MRPS31 MRS2 MSH3 MSMO1 MSTO1 MT1G MTAP MTCL3 MTERF4 MTFMT MTHFD1 MTHFD1L MTHFR MTHFS MTIF3 MTOR MTPAP MTRF1L MTRR MTSS2 MTX3 MVD MVK MVP MX1 MXRA7 MYCBP MYDGF MYH10 MYH14 MYH9 MYO1B MYO1D MYO1E MYO5A MYO6 MYOF MYOM2 MYORG NAAA NADK2 NAGA NAGK NANS NAP1L4 NAPA NAPB NAPRT NARS2 NAV1 NAXD NAXE NCALD NCAM1 NCAN NCEH1 NCK1 NCOA7 NDRG1 NDRG4 NDUFA6 NDUFAF1 NDUFAF2 NDUFAF5 NDUFAF6 NDUFAF7 NDUFB9 NECAB1 NECAB2 NECTIN1 NEDD4L NEDD8 NEK1 NEK4 NENF NFU1 NFX1 NFXL1 NGEF NHERF2 NHLRC2 NIBAN2 NID1 NID2 NIF3L1 NINJ2 NIPA1 NIPSNAP1 NIPSNAP2 NIPSNAP3A NIPSNAP3B NIT1 NIT2 NKIRAS1 NLN NLRX1 NME1 NME1-NME2 NME7 NMNAT3 NMRAL1 NMRK1 NMT2 NOLC1 NOP56 NOPCHAP1 NPEPL1 NPEPPS NPM2 NQO1 NQO2 NRAS NRBP2 NRDC NRIP2 NRP1 NSF NSUN2 NT5C NT5C1A NT5C2 NT5C3A NT5C3B NT5DC1 NT5DC2 NT5DC3 NT5E NTM NTPCR NUAK1 NUB1 NUBP2 NUBPL NUCB2 NUDC NUDCD1 NUDCD2 NUDCD3 NUDT12 NUDT14 NUDT16 NUDT19 NUDT2 NUDT3 NUDT5 NUDT6 NUMB NUP210 NUP50 NUP93 NXN ODR4 OGFR OLA1 OMG OPA1 OPA3 OPALIN OPCML OPLAH OPTN ORC4 ORM2 OSBP2 OSBPL8 OSCP1 OSGEP OXLD1 OXNAD1 OXR1 OXSR1 P2RX7 P4HB PAAF1 PACS1 PACSIN1 PACSIN2 PACSIN3 PAG1 PAICS PAK1 PALD1 PALM2AKAP2 PALM3 PANK2 PANK4 PANX1 PAPLN PARL PARS2 PAWR PBLD PBXIP1 PC PCBD1 PCK2 PCLO PCM1 PCMT1 PCNT PCP4 PCYOX1 PCYOX1L PCYT1A PDCD4 PDCD6IP PDE12 PDE1A PDE1B PDE1C PDE2A PDE4B PDE4C PDF PDHX PDIA3 PDIA4 PDK1 PDK2 PDLIM1 PDLIM2 PDLIM4 PDLIM5 PDPR PDXK PEAK1 PEF1 PELO PENK PEPD PEX14 PEX5L PFAS PFKL PFKM PFKP PGAM2 PGD PGM1 PGM2 PGM2L1 PGM3 PGP PGS1 PHGDH PHLDA3 PHLDB1 PHYH PHYHD1 PHYHIP PHYKPL PI16 PICK1 PIK3CD PIP4K2A PIP4K2C PIP5KL1 PISD PITPNB PITPNC1 PITPNM3 PITRM1 PLA2G4C PLCB1 PLCB3 PLCD1 PLCD3 PLCG1 PLCH2 PLCL1 PLCXD3 PLD1 PLD2 PLEC PLEKHA1 PLEKHA2 PLEKHA5 PLEKHA6 PLEKHB1 PLEKHM2 PLGRKT PLIN3 PLIN4 PLPBP PLPP3 PLS1 PLSCR1 PLSCR4 PLXNA1 PLXNA2 PLXNA4 PLXNB2 PLXND1 PMM2 PMPCA PMPCB PMVK PNKD PNMA2 PNMA8B PNP PNPO PNPT1 POGLUT1 POGLUT3 POLR2M PON1 PON2 POR PPA1 PPA2 PPAT PPFIA2 PPFIA4 PPFIBP1 PPID PPIE PPIH PPIL1 PPIL3 PPIP5K2 PPL PPM1F PPM1J PPM1K PPOX PPP1R12C PPP1R14C PPP1R16A PPP1R21 PPP1R37 PPP1R7 PPP2R2A PPP2R5A PPP2R5B PPP2R5C PPP3CC PPTC7 PRDX1 PRDX2 PRDX5 PREP PREX1 PRKAG1 PRKAR2A PRKCA PRKCB PRKCD PRKG1 PRKN PRODH PRORP PRTFDC1 PRUNE2 PRXL2B PSAT1 PSEN1 PSMB4 PSMB9 PSMD5 PSMD9 PSMF1 PSMG1 PSPH PTCD1 PTGFRN PTGR1 PTGR2 PTGR3 PTK2B PTPA PTPMT1 PTPN1 PTPN18 PTPRA PTPRJ PTPRK PUSL1 PVR PXK PXN PYCR3 PYGB PYGM QDPR QNG1 QPRT QRSL1 QTMAN RAB18 RAB23 RAB24 RAB27A RAB27B RAB29 RAB37 RAB3B RAB3C RAB3D RAB3GAP2 RAB3IP RAB4B RAB5A RAB5B RAB5C RAB8A RAB8B RABEP1 RABEPK RABGGTA RABL2A RAF1 RALB RALY RAP1A RAP1GAP RAP1GAP2 RAPH1 RARRES2 RARS1 RASA1 RASA2 RASA3 RASAL1 RASGRF1 RASGRF2 RBBP9 RBMXL1 RBP1 RBP7 RCAN1 RCHY1 RCN1 RCSD1 RDH11 RDH13 RDX RECQL REEP6 RELCH RELL1 RELL2 REPS1 RETREG2 RETSAT REXO2 RFK RFT1 RFTN1 RGMA RGS12 RGS6 RHBDF1 RHOQ RHOT2 RHPN2 RIC8A RIDA RIGI RIMOC1 RIMS2 RIN1 RINT1 RIPK2 RIT2 RLBP1 RMC1 RMDN1 RMDN2 RMDN3 RMND1 RNASET2 RNF123 RNF141 RNH1 RNPEP ROBO1 ROCK1 ROCK2 RPA1 RPA2 RPE RPH3A RPL13 RPS6KA1 RPS6KC1 RRAS RRAS2 RRM1 RRM2B RRP12 RSU1 RTCA RTF2 RTN1 RUFY1 RUVBL1 RWDD1 RWDD2B RYR2 S100A13 S100A4 S100B SAA2 SACM1L SAMD4A SAMM50 SARDH SARM1 SARS2 SART3 SAT2 SBF1 SBF2 SCAI SCAMP1 SCAMP5 SCAPER SCARF1 SCCPDH SCFD1 SCFD2 SCG2 SCGN SCIN SCLY SCN4B SCO2 SCP2 SCRG1 SCRIB SCRN1 SCRN2 SCRN3 SCYL1 SCYL2 SDC4 SDHA SDHAF3 SDHAF4 SDR39U1 SEC14L2 SEC14L3 SEC23A SEC23B SEC23IP SEC24C SELENBP1 SELENOO SEMA7A SENP8 SERAC1 SERGEF SERPINB1 SERPINB9 SERPINF1 SESTD1 SFXN3 SFXN4 SFXN5 SGIP1 SGTA SGTB SH3BGRL2 SH3GL1 SH3GL2 SH3PXD2A SH3PXD2B SHD SHMT1 SHPK SIDT1 SIK3 SIRAL1 SIRPA SIRT3 SIRT5 SKIC2 SKIC3 SKIC8 SLC13A5 SLC14A1 SLC15A2 SLC16A1 SLC16A7 SLC17A6 SLC1A1 SLC1A4 SLC20A2 SLC22A23 SLC24A2 SLC25A10 SLC25A12 SLC25A13 SLC25A15 SLC25A19 SLC25A22 SLC25A24 SLC25A27 SLC25A29 SLC25A32 SLC25A40 SLC27A2 SLC27A4 SLC2A11 SLC2A13 SLC2A5 SLC30A9 SLC33A1 SLC38A3 SLC39A12 SLC41A3 SLC44A2 SLC4A4 SLC4A8 SLC5A6 SLC60A1 SLC6A11 SLC6A12 SLC6A17 SLC6A7 SLC7A11 SLC7A2 SLC7A5 SLC7A8 SLC9B2 SLK SMCR8 SMG6 SMIM12 SMPD3 SMUG1 SMYD5 SNAP47 SNAP91 SNCG SND1 SNF8 SNPH SNTB1 SNUPN SNX15 SNX19 SNX25 SNX27 SNX30 SNX32 SNX4 SNX6 SNX9 SOAT1 SOD2 SOD3 SORBS1 SORBS3 SORD SPAG7 SPARCL1 SPATA2 SPATA20 SPECC1 SPR SPRYD4 SPTB SQOR SRA1 SRGAP3 SRI SRR SRSF9 SRXN1 SSB SSBP1 SSH1 SSTR2 STAM2 STARD5 STAT6 STAU1 STEAP2 STIM1 STING1 STK24 STK32C STK39 STMN2 STMN4 STOM STON2 STUM STX17 STX1A STX2 STX4 STX6 STX7 STX8 STXBP5L STXBP6 SUCLG1 SUCLG2 SULT1A1 SULT4A1 SUMF2 SUN2 SURF1 SUSD2 SUSD5 SV2C SVIP SWAP70 SYN2 SYN3 SYNE1 SYNJ1 SYNJ2 SYNM SYNPO2 SYNPR SYT13 SYTL2 TAFA5 TAGLN3 TALDO1 TAMM41 TANGO2 TAOK3 TAPT1 TARS1 TARS3 TATDN1 TATDN3 TAX1BP1 TAX1BP3 TBC1D1 TBC1D10A TBC1D13 TBC1D15 TBC1D17 TBC1D4 TBC1D5 TBC1D9B TBCA TBCD TCP11L1 TDRKH TECPR1 TECPR2 TEFM TENM4 TERF2IP TESC TEX264 TFAM TFB1M TFG TGM2 TGOLN2 THBS4 THEM4 THEM6 THEMIS THG1L THNSL1 THNSL2 THOP1 THRAP3 THSD7A THTPA THUMPD1 THUMPD3 TIAM2 TIGAR TIMCC TIMM21 TIMM44 TIMM9 TIPRL TKT TLN2 TMA7 TMCC2 TMED5 TMED8 TMEM106B TMEM109 TMEM119 TMEM120A TMEM120B TMEM132E TMEM141 TMEM160 TMEM163 TMEM177 TMEM230 TMEM231 TMEM245 TMEM25 TMEM266 TMEM33 TMEM38A TMEM43 TMEM51 TMEM65 TMEM70 TMEM94 TMT1B TMTC4 TMX3 TMX4 TNC TNFAIP2 TNS3 TOM1 TOM1L2 TOMM34 TOMM70 TOR1A TOR1AIP1 TOR1AIP2 TOR1B TP53I3 TPBG TPD52 TPD52L1 TPD52L2 TPMT TPP2 TPPP3 TPRG1L TRAF3 TRAF6 TRAP1 TRAPPC4 TRAPPC5 TRAPPC8 TREX1 TRIAP1 TRIM2 TRIM25 TRIM36 TRIM4 TRIM65 TRMT61B TRMU TRNT1 TRPM3 TRPT1 TRPV2 TSFM TSLIG3C TSPAN14 TSPAN15 TSPAN9 TSPO TSPYL5 TST TSTD1 TTC19 TTC38 TTC39B TTC5 TTLL12 TTYH3 TUB TUBA8 TUBB4A TWF2 TXN TXN2 TXNDC12 TXNDC17 TXNDC5 TXNL4A TXNRD1 TYK2 TYW5 UAP1L1 UBA2 UBASH3B UBE2O UBE2Z UBE3B UBQLN4 UBR7 UBXN2B UCHL3 UFL1 UGDH UGGT1 ULK3 UMPS UNC13C UNC45A UNC5A UPF3A UQCC6 UQCR10 UROD UROS USP39 USP47 USP8 UVRAG VAC14 VAMP1 VAMP5 VAPB VARS2 VAT1 VAT1L VCAN VIPAS39 VKORC1 VPS13A VPS13C VPS33B VPS36 VPS4A VPS50 VSNL1 VSTM2A VTA1 VWA5A VWA7 VWA8 WARS1 WARS2 WASHC2C WASHC4 WBP2 WDFY1 WDR17 WDR37 WDR45B WDR47 WDSUB1 WFS1 WIPF3 WIPI1 WIPI2 WWOX WWP2 XPNPEP1 XRCC6 XYLB YARS2 YEATS4 YOD1 YWHAH ZC2HC1A ZC3H7A ZC3HAV1 ZFYVE1 ZMPSTE24 ZZEF1

Column: mmc1.xlsx-Table_S8-Unnamed_1
Genes (1546): A1BG A2M A2ML1 A4GALT AARS1 ABHD10 ABLIM3 ABO ACAA1 ACADM ACADVL ACAN ACAT1 ACAT2 ACBD6 ACE ACOT13 ACP1 ACP3 ACP5 ACP6 ACTN1 ACVRL1 ACY1 ACYP2 ADA2 ADAM22 ADAM23 ADAMTS13 ADAMTS5 ADAMTSL1 ADAMTSL2 ADGRE2 ADGRE5 ADGRF5 ADGRG1 ADH1A ADH1B ADH1C ADH4 ADH5 ADH6 ADH7 ADIPOQ ADK ADSL ADSS1 AFM AFP AGER AGFG1 AGRN AGRP AGT AHSG AIDA AIF1 AIF1L AK1 AKR1A1 AKR1B1 AKR1C3 AKR1C4 AKR1D1 AKR7A2 AKR7A3 ALAD ALCAM ALDH3A1 ALDOC ALKBH3 ALPG ALPP AMBP AMIGO2 AMY1C AMY2A AMY2B ANG ANGPT1 ANGPT2 ANGPTL1 ANGPTL3 ANGPTL4 ANPEP ANTXR2 ANXA1 ANXA11 ANXA2 ANXA4 ANXA7 AOC1 AP1G2 AP2A2 APCS APEX1 APLP1 APLP2 APMAP APOA4 APOA5 APOBEC3G APOC1 APOC3 APOE APOF APOH APOL1 APOL3 APOM APRT ARF4 ARFIP1 ARHGAP1 ARHGAP25 ARHGAP45 ARHGDIB ARHGEF25 ARL3 ARRB1 ARSB ARSK ART3 ART4 AS3MT ASAH2 ASF1A ASGR1 ASIP ASL ASPH ASPN ASRGL1 ATF6B ATOX1 ATP1B2 ATRN ATXN3 AZGP1 B3GAT3 B3GLCT B3GNT2 B3GNT8 B4GALT1 B4GALT2 B4GALT6 B4GALT7 BCAM BCAN BCAT2 BCHE BDH2 BDNF BIN1 BLVRA BLVRB BMP1 BMP10 BMP7 BMPER BOC BOLA1 BOLA3 BPGM BPHL BPI BPIFB1 BPNT1 BPNT2 BRSK2 BST1 BTD BTN3A1 BTN3A3 BTNL8 C11orf68 C1QC C1QL1 C1QTNF3 C1QTNF5 C1QTNF9 C1R C1RL C1S C2 C3 C4BPA C5 C6 C7 C8G C9 CA1 CA10 CA11 CA13 CA3 CA6 CAB39 CACNA2D3 CACYBP CADM1 CADM2 CALCB CALCOCO2 CAMK2D CAPG CAPN2 CAPZA1 CARS1 CASP3 CAT CBL CBLIF CBLN1 CBLN4 CBR1 CBR3 CCDC126 CCDC134 CCDC50 CCDC80 CCL11 CCL14 CCL15 CCL16 CCL17 CCL18 CCL21 CCL22 CCL23 CCL25 CCL28 CCL3 CCL5 CCL7 CCL8 CCM2 CCN3 CCN4 CCN5 CCNH CCT5 CD109 CD14 CD163 CD177 CD200 CD200R1 CD209 CD244 CD248 CD274 CD300A CD300C CD33 CD4 CD46 CD48 CD55 CD58 CD59 CD5L CD68 CD72 CD8A CDCP1 CDH17 CDH5 CDHR5 CDNF CDON CEACAM8 CEL CELA2A CEMIP2 CERT1 CES1 CFB CFD CFH CFHR1 CFHR2 CFHR4 CFHR5 CHAD CHGA CHGB CHI3L1 CHI3L2 CHIT1 CHKB CHL1 CHMP2A CHMP2B CHMP3 CHRDL2 CHST1 CHST11 CHST12 CHST15 CHST4 CHST9 CILP2 CLEC11A CLEC12A CLEC1B CLEC3B CLEC4C CLEC4G CLIC1 CLIC4 CLIC5 CLINT1 CLMP CLN5 CLPS CLSTN1 CLSTN2 CMPK1 CNDP1 CNN1 CNP CNPY3 CNRIP1 CNTFR CNTN1 CNTN2 CNTN4 CNTN5 CNTNAP2 COCH COL10A1 COL11A2 COL15A1 COL18A1 COL2A1 COL6A1 COL6A2 COL6A3 COL9A1 COLEC10 COLEC11 COLEC12 COLGALT1 COMP CP CPA4 CPB1 CPB2 CPLX1 CPM CPN2 CPNE1 CPOX CPQ CPXM1 CPZ CR1 CR2 CRABP2 CRADD CRAT CREB3L4 CREG1 CRELD1 CRHBP CRIPTO CRISP2 CRISPLD2 CRK CRKL CRLF1 CROT CRP CRTAC1 CRTAM CRYBB1 CRYZ CSF1R CSF2RB CSK CSRP1 CST1 CST2 CST3 CST4 CST5 CST6 CST7 CTRB1 CTRB2 CTSA CTSB CTSF CTSH CTSO CTSS CTSV CTSZ CX3CL1 CXCL1 CXCL10 CXCL11 CXCL12 CXCL16 CXCL2 CXCL6 CXCL9 CYB5A CYB5D2 CYB5R2 DAPK2 DAPP1 DARS1 DARS2 DBI DCLK1 DCN DCXR DDAH1 DDOST DDT DDX19A DDX19B DDX6 DECR1 DEF6 DEFB1 DKK1 DKK2 DKK3 DKKL1 DLD DLK1 DLK2 DLL1 DLL4 DMKN DNAJA4 DNAJB11 DNAJB12 DNAJB4 DNAJC10 DNAJC17 DNAJC30 DNER DNPH1 DOK2 DPEP1 DPEP2 DPP4 DPP7 DPT DPY30 DSC2 DSC3 DSCAM DSG2 DTD1 DTD2 DTYMK DUSP13B DUSP28 DUT DYNLL2 EBI3 ECH1 ECI1 ECI2 ECM1 EDAR EDDM3A EDIL3 EFEMP1 EFHD1 EFNA3 EFNA4 EFNA5 EFNB2 EGF EGFLAM EGFR EIF1AD EIF2B1 EIF4B EIF5A ELANE EMILIN3 ENG ENGASE ENO2 ENO3 ENPEP ENPP2 ENPP5 ENPP7 ENTPD1 ENTPD5 ENTPD6 EPB41 EPHA1 EPHA10 EPHA2 EPHA4 EPHA5 EPHB1 EPHB2 EPHB6 ERAP1 ERAP2 ERBB3 ERLEC1 ERO1B ESAM ESD ESM1 EVL F10 F11 F13B F2 F5 F7 FABP1 FABP2 FABP4 FAH FAHD1 FAIM FAM151A FAM171B FAM177A1 FAM20A FAM20B FAM234B FAM3B FAM3D FAP FAS FASN FBLN1 FBLN5 FBP1 FCER2 FCGR2A FCGR2B FCGR3A FCGR3B FCMR FCN1 FCN2 FCN3 FCRL1 FCRL4 FCRL6 FCRLB FER FERMT3 FETUB FGF2 FGF7 FGFBP1 FGFBP3 FGFR1 FGFR3 FGG FGL1 FH FHIT FIS1 FJX1 FKBP1B FKBP2 FKBP4 FKBP7 FLII FLRT2 FLRT3 FLT4 FMOD FN1 FOLH1 FOLR2 FOLR3 FREM2 FRZB FSTL1 FSTL3 FSTL4 FUT3 FUT5 FUT8 FYN G3BP1 GAA GABARAPL2 GALK1 GALNT13 GALNT16 GALNT3 GAS1 GAS6 GBP1 GBP2 GC GCA GCDH GCKR GCLM GDF15 GDI2 GFRA1 GFRA2 GFRAL GGA1 GGA3 GGH GHR GKN2 GLCE GLIPR1 GLIPR2 GLO1 GLRX GLRX2 GLRX3 GLTPD2 GLUL GM2A GMFG GMPR GMPR2 GNGT2 GNLY GNMT GNPNAT1 GNPTG GNRH2 GOLM1 GP1BA GP5 GP6 GPC1 GPC5 GPD1 GPNMB GPT GPX1 GPX7 GRAMD1C GRB2 GREM1 GREM2 GRHPR GRN GSK3A GSN GSR GSS GSTA1 GSTM1 GSTM3 GSTM4 GSTO1 GSTP1 GSTT2B GSTZ1 GUCA2B GUK1 GUSB GXYLT1 GZMA GZMK GZMM H6PD HADH HAGH HAPLN1 HAPLN4 HARS1 HAVCR1 HAVCR2 HBEGF HBZ HDAC2 HDGF HDGFL3 HDHD2 HEBP1 HEXB HEXIM1 HGF HGFAC HHIP HIBCH HINT1 HK2 HK3 HLA-DQA2 HMBS HNRNPAB HP HPCAL1 HPGDS HRG HS3ST3A1 HS3ST3B1 HS6ST1 HS6ST3 HSD17B14 HSP90B1 HSPA13 HSPA1A HSPB1 HSPG2 HSPH1 HTATIP2 HTN3 HTRA1 HYAL1 IBSP ICAM1 ICAM5 ICOSLG IDH1 IDI1 IDI2 IDUA IFI16 IFNAR1 IFNL3 IFNLR1 IGDCC4 IGF1R IGF2R IGFALS IGFBP2 IGFBP3 IGFBP6 IGFBP7 IGFLR1 IGLL1 IGLON5 IGSF3 IGSF8 IL10RB IL11RA IL12B IL12RB1 IL15RA IL16 IL17B IL17RA IL17RD IL18BP IL18R1 IL18RAP IL1R1 IL1R2 IL1RAP IL1RN IL20RA IL22RA2 IL23R IL27RA IL2RA IL2RB IL33R IL36R IL5RA IL6R IL6ST IL7R IL9 IMPA1 IMPDH1 INHBA INHBB INHBC INPP5B INSR IRAG1 IRF3 ISG15 ISLR2 ISOC1 ITGA2 ITIH1 ITIH2 ITIH3 ITIH4 ITIH5 ITLN1 ITPA IVD JAG1 JAM3 JUND KDR KIAA1549L KIFBP KIR2DL3 KIR2DL4 KIRREL2 KL KLB KLC1 KLK10 KLK11 KLK13 KLK14 KLK15 KLK7 KLK8 KLRB1 KNG1 KPNA6 KREMEN1 KRT1 KRT5 KYNU LAG3 LAMC2 LANCL2 LAP3 LAYN LBP LCN1 LCP1 LCT LDHA LDLRAP1 LEAP2 LECT2 LEFTY2 LEPR LGALS2 LGALS3 LGALS3BP LGALS4 LGALS9 LGALSL LGMN LGR4 LGR5 LHB LIFR LILRA2 LILRA4 LILRA5 LILRA6 LILRB1 LILRB2 LILRB3 LILRB5 LIN7B LINGO1 LINGO3 LIPN LMAN2 LMAN2L LOXL3 LPO LRIG1 LRIG3 LRP10 LRP11 LRP4 LRP8 LRPAP1 LRRC15 LRRC32 LRRC4C LRRTM2 LSAMP LTA4H LTBP4 LUM LY75 LY86 LY9 LYN LYPD3 LYVE1 MAN1A2 MAN1C1 MAN2B2 MANBA MANEA MANF MANSC1 MANSC4 MAP1LC3B MAP2K1 MAPK13 MAPK14 MAPK3 MAPK9 MAPKAPK2 MAPRE1 MASP1 MATN2 MATN3 MATN4 MAX MBL2 MCL1 MDGA1 MDGA2 MDH1 MDH2 MDK MESD MET METAP1 METTL24 MFAP2 MFAP4 MFGE8 MFNG MGAT2 MGAT4B MGAT4C MGP MIA MICA MICB MIF MINPP1 MLN MMAB MMP1 MMP10 MMP12 MMP13 MMP16 MMP19 MMP2 MMP7 MMP8 MMP9 MPO MRC1 MRC2 MSMB MSR1 MST1 MTHFD1 MTHFS MTHFSD MTIF3 MTRF1L MUC16 MX1 MXRA7 MXRA8 MYBPC1 MYO6 MYOC MYOM2 MZB1 NAAA NADK NAGK NAGLU NAGPA NANS NAP1L4 NAPA NAXE NBL1 NCAM1 NCAM2 NCAN NCF1 NCK2 NCR1 NCR3 NDNF NDST1 NECTIN2 NEGR1 NEK7 NELL1 NEO1 NFASC NFU1 NID1 NID2 NLGN1 NLGN2 NMB NME2 NME4 NMI NMRAL1 NMT2 NOG NOTCH1 NOTCH3 NOTUM NPL NPNT NPPB NPTX1 NPTX2 NPTXR NPW NQO1 NQO2 NRP1 NRP2 NSFL1C NT5C NT5C2 NT5C3A NT5C3B NT5E NT5M NTF3 NTM NTN1 NTN4 NTNG1 NTRK2 NTRK3 NUCB1 NUDCD3 NUDT12 NUDT2 NUDT5 NUDT9 OAF OBP2B OGN OLA1 OLFM1 OLFM2 OLFML3 OMD OMG OPRPN OSMR OVCA2 OXT P4HB PAK4 PAM PARK7 PATE4 PCBD1 PCDH10 PCDH9 PCK1 PCNP PCOLCE PCOLCE2 PCSK1 PCSK7 PCSK9 PCYOX1 PDAP1 PDCD1LG2 PDCD5 PDCD6 PDCD6IP PDE5A PDGFD PDGFRA PDGFRB PDGFRL PDHX PDIA3 PDIA5 PDLIM1 PDLIM4 PDXK PEAR1 PEBP1 PENK PF4 PF4V1 PFKM PGAM2 PGD PGLS PGLYRP1 PGLYRP2 PGLYRP3 PGM1 PGP PHPT1 PI3 PIANP PIGR PILRA PIP PIP4K2A PKDCC PKP2 PLA2G12B PLA2G2A PLA2G7 PLA2R1 PLAT PLAU PLAUR PLCG1 PLCG2 PLD3 PLEK PLEKHA1 PLEKHA7 PLG PLOD2 PLTP PLXNA1 PLXNA4 PLXNB2 PLXNC1 PLXND1 PMEL PMM2 PNKP PNLIPRP1 PNLIPRP2 PNP POFUT1 POFUT3 POGLUT1 POGLUT3 POR POSTN PPA1 PPCS PPFIA1 PPIA PPIC PPID PPIE PPIF PPIH PPIL1 PPM1A PPME1 PPP1R1A PPP2R5A PPT1 PRCP PRDX1 PRDX3 PRDX6 PREP PRG3 PRKCA PRKCB PRKCSH PROC PROK2 PROS1 PRPSAP1 PRPSAP2 PRSS1 PRSS2 PRSS22 PRSS3 PRSS57 PRSS8 PRTN3 PRXL2A PSAP PSAPL1 PSAT1 PSG3 PSG4 PSG5 PSG7 PSG9 PSMB1 PSMB4 PSMD9 PSME2 PTGDS PTGFRN PTGR1 PTGR3 PTK7 PTPRJ PTPRU PXDN PYGL PYY PZP QDPR QPCT QPCTL QSOX2 RAB1A RAB21 RAB5A RAB6B RAC1 RAD23B RARRES1 RARRES2 RBM17 RBP1 RBP4 RBP5 RBP7 RDX RECQL REG1A REG1B REG3A REG3G REG4 RELT REN RET RETN REXO2 RFK RGMA RGMB RHOC RIDA RIPK2 RMDN1 RNASE1 RNASE2 RNASE3 RNASE4 RNASE6 RNASET2 RNPEP ROBO1 ROR1 ROR2 RPE RPIA RPN1 RRM1 RRM2B RSPO1 RSPO3 RSPO4 RTN4IP1 RTN4R RTP4 S100A12 S100A14 S100A16 S100A2 S100A4 S100A6 S100A7 S100A9 SAA1 SAA2 SAA4 SAR1A SARS2 SAT2 SBDS SCARA5 SCARF1 SCARF2 SCG3 SCGB3A1 SCIN SCO2 SCUBE1 SCUBE3 SECTM1 SELE SELENOM SELENOW SELL SELP SELPLG SEMA3C SEMA3E SEMA3G SEMA4A SEMA4D SEMA5A SEMA6A SERPINA1 SERPINA10 SERPINA11 SERPINA12 SERPINA3 SERPINA4 SERPINA5 SERPINA9 SERPINB1 SERPINB13 SERPINB5 SERPINB8 SERPIND1 SERPINE1 SERPINE2 SERPINF1 SERPINF2 SERPING1 SERPINH1 SEZ6L SFRP1 SFRP4 SFTPB SFTPD SH3BGRL2 SH3BGRL3 SH3BP2 SH3GLB2 SHANK3 SHBG SHC1 SHH SHMT1 SIGLEC12 SIGLEC14 SIGLEC15 SIGLEC5 SIGLEC6 SIGLEC7 SIGLEC9 SIRPA SIRPB1 SIRPG SLAMF1 SLAMF6 SLAMF7 SLIT2 SLITRK1 SLITRK3 SLITRK5 SLITRK6 SMAD1 SMAD2 SMAP1 SMOC1 SMOC2 SMPD1 SMPDL3A SMTN SNTB1 SNUPN SNX1 SNX8 SOD3 SORD SPARC SPARCL1 SPATA20 SPHK1 SPINK1 SPINK2 SPINK4 SPINK5 SPINK6 SPINK7 SPINT1 SPINT2 SPOCK2 SPOCK3 SPON1 SPON2 SPP1 SRA1 SRGN SRI SRL ST13 ST3GAL1 ST3GAL6 ST6GALNAC6 ST8SIA6 STAMBP STARD5 STAT3 STAT6 STC1 STIM1 STMN1 STX7 STX8 SUGT1 SULT1A3 SULT2A1 SUMO3 SVEP1 SWAP70 SYK TAC1 TAFA5 TAGLN2 TALDO1 TAPBP TAPBPL TARS1 TAX1BP3 TBCB TBCE TBL2 TCL1A TCN1 TCN2 TEC TEK TESC TF TFF1 TFF2 TFPI TFPI2 TFRC TGFBI TGFBR3 TGM2 TGM4 THBS2 THBS3 THBS4 THG1L THSD1 TIE1 TIGIT TIMD4 TIMP2 TIMP3 TIMP4 TINAGL1 TIRAP TLL1 TLR1 TLR3 TMEFF1 TMEM106B TMEM132A TMEM132B TMEM132C TMEM132D TMEM190 TMPO TNC TNFAIP3 TNFAIP6 TNFAIP8 TNFRSF11B TNFRSF17 TNFRSF19 TNFRSF1A TNFRSF1B TNFRSF21 TNFRSF6B TNFSF12 TNFSF13B TNFSF15 TNFSF8 TNR TNXB TOLLIP TP53I3 TPI1 TPP1 TPSAB1 TPSB2 TPST1 TPST2 TPT1 TRABD2A TREM1 TREM2 TREML2 TRIL TRIM3 TRIP10 TSG101 TSTD1 TWSG1 TXNDC12 TXNDC15 TXNDC5 TXNL4B TXNRD1 TYMP TYRO3 UBASH3B UBE2F UBE2I UBE2K UBE2N UBLCP1 UCMA UFC1 UGDH UGT1A1 UGT1A6 ULBP3 UNC45A UNC5B UNC5C UNC5D UROD UROS USP15 USP8 UST UXS1 VASN VAT1 VAV1 VCAM1 VEGFA VEGFC VIM VIT VNN2 VOPP1 VPS26A VPS4A VSIR VTA1 VTI1B VWA1 VWA2 VWC2 WARS1 WFDC1 WFDC2 WFDC5 WFIKKN1 WFIKKN2 WIF1 XCL2 XPNPEP1 XRCC4 XXYLT1 YWHAB YWHAG YWHAH ZFAND1 ZYX
